Gene lists read by software from the paper's tables and supplementary files (Rummagene). Names were converted to human gene symbols, whatever the organism studied; row order is not kept.

Genes (7): FBXL14, GAPDH, NIPSNAP1, TRIM25, TRIM37, UBR5, USP22
Column: 12967_2023_Article_4232.pdf-14-Unnamed_2

Genes (5): FBXL14, GAPDH, IFI27, MYC, NIPSNAP1
Column: 12967_2023_Article_4232.pdf-24-Unnamed_8

Genes (12): FBXL14, FOXO1, JUN, SIRT3, SIRT4, SIRT5, SIRT7, SP1, TRIM25, TRIM37, UBR5, USP22
Column: 12967_2023_4232_MOESM4_ESM.pdf-0-SIRT2
Caption: in this study are shown in Additional file 3: Table S1 and Additional file **4**  Additional file 4: Table S2. Antibody information

Paper: PMC10280965
